Paper: PMC5745451
Source: Rummagene, which extracts columns of genes from supplementary tables. Genes are given as human symbols even where the study used another organism, and not in the table's order.

Column: biology-06-00046-s001.xlsx-S1_Adjacency_Matrices_of_BNs-Unnamed_1
Caption: Click here for additional data file
Genes (22): TNF, PRKCQ, PLCG2, TRAF5, IRAK1, ERC1, TRAF3, CARD10, TRAF1, TAB1, LBP, CSNK2A2, CHUK, BTK, LTA, CD40, LTBR, TNFSF11, CD14, PTGS2, PRKCB, BCL10

Column: biology-06-00046-s001.xlsx-S2_Interactions_from_STRING_DB-Unnamed_0
Caption: Click here for additional data file
Genes (75): EGFR, MAP3K1, CASP3, PRKCQ, LTBR, IRAK4, TRAF1, PRKCD, MAPK11, TNFRSF1B, TRAF2, CSNK2A2, TRAF6, NFKB1, CD40, LY96, NFKB2, PTGS2, RELB, TNF, LTA, RIPK1, IL1R1, TAB3, BIRC2, TLR4, PDPK1, PSMC3, PLCG2, CD14, TANK, ERC1, CSNK2B, HDAC2, REL, TNFRSF11A, IRAK3, TRADD, TRAF5, CD40LG, IKBKB, IRAK1, CSNK2A1, IRF3, AKT1, SSRP1, MAP3K7, UBE2N, CHUK, CASP7, TICAM1, BIRC3, TNFSF11, TAB2, NFKBIB, LTB, BCL10, UBE2D2, PRKCB, TAB1, CASP9, RELA, TNFRSF11B, XIAP, MYD88, IKBKG, TLR3, TRAF3, CASP8, NFKBIA, BTK, TBK1, UBC, PIK3R1, MAP4K4

Column: biology-06-00046-s001.xlsx-S2_Interactions_from_STRING_DB-Unnamed_1
Caption: Click here for additional data file
Genes (76): MAP4K4, CASP3, MYD88, SUPT16H, NFKBIA, MAP3K1, CSNK2A2, TNFRSF1A, TNF, TRAF5, MAP3K7, TANK, PLCG2, TICAM1, EGFR, CASP9, XIAP, IL1R1, IRF3, IKBKG, MAPK11, UBE2N, IRAK4, BTK, TRAF6, LBP, LY96, LTB, PIK3R1, UBE2D2, IRAK3, LTA, PRKCQ, BIRC3, CD40LG, RELB, IRAK1, CASP8, TRAF2, BCL10, TAB3, UBC, NFKB1, LTBR, CASP7, CARD10, ERC1, RELA, BCL3, NFKBIB, BLNK, TAB2, TAB1, TNFRSF1B, CSNK2B, NFKB2, REL, CHUK, CSNK2A1, RIPK1, CD14, PRKCB, PRKCD, TRAF1, SSRP1, BIRC2, AKT1, PSMC3, TBK1, TRAF3, TLR3, TNFSF11, TLR4, CD40, TRADD, PDPK1
